Paper: PMC11863674
Gene lists read by software from the paper's tables and supplementary files (Rummagene). Names were converted to human gene symbols, whatever the organism studied; row order is not kept.

Column: 13148_2025_1811_MOESM1_ESM.pdf-56-Unnamed_0; 13148_2025_1811_MOESM1_ESM.pdf-66-Unnamed_0; 13148_2025_1811_MOESM1_ESM.pdf-69-Variable; 13148_2025_1811_MOESM1_ESM.pdf-73-Target; 13148_2025_1811_MOESM1_ESM.pdf-75-Target; and 2 more
Genes (8): AKR1B1 CELF2 CHST11 CRABP2 KLF8 LDAH PCDHGC4 TNFAIP8
